Paper: PMC9856091
Source: Rummagene, which extracts columns of genes from supplementary tables. Genes are given as human symbols even where the study used another organism, and not in the table's order.

Column: biomedicines-11-00039.nxml--Characteristics
Caption: the increased cell proliferation, stemness, and accentuated mesenchymal–epithelial transition process observed in endometriosis [9] (**Table 1**)  Differences in MenSC observed between patients without endometriosis vs. patients with endometriosisMorphologySurface Markers ExpressionCD9CD10CD29Proliferation capacityInvasive capacityAdhesion capacityAngiogenesisVEGFMigratory capacityMMP-2MMP-9ApoptosisBax/Bcl-2 ratioImmunomodulationIDO1COX-2FOXP3IL-1βTNF-αIL-6IL-8NF-κβStemness-related genesNANOGOCT-4SOX-2miR-200b-3pDifferentially expressed genesATF3ID1ID3FOSBSNAI1NR4A1EGR1LAMC3ZFP36Differentially expressed proteinsCOL1A1COL6A2NID2MT2ATYMP
Genes (24): FOXP3, TYMP, EGR1, ATF3, ID1, MT2A, ITGB1, COL1A1, ZFP36, NID2, MMP9, FOSB, IL6, MME, NANOG, NR4A1, IDO1, COL6A2, PTGS2, SNAI1, ID3, VEGFA, LAMC3, CD9
